Paper: PMC3791335
Source: Rummagene, which extracts columns of genes from supplementary tables. Genes are given as human symbols even where the study used another organism, and not in the table's order.

Column: v1.xml-Table_2-Gene_symbol
Genes (41): ABCC4, CA2, CDH12, CHGA, CLDN10, CRYM, CYP1A1, CYP24A1, DPT, FABP3, FREM1, GLYAT, GRIK1, H2BC15, HERC6, HLA-DQA1, HOXA2, IFI27, IFIT1, IGFBP2, ISG15, KERA, MFAP5, MX1, MX2, OAS1, OAS2, PLET1, PRG4, PSPH, RIGI, RSAD2, SAMD9, SLC36A2, SLC4A4, SLC5A1, SUMO2, SYT4, TAT, UPK1B, USP18
